Paper: PMC8241733
Gene lists read by software from the paper's tables and supplementary files (Rummagene). Names were converted to human gene symbols, whatever the organism studied; row order is not kept.

Column: ijbsv17p2223.nxml--Target_proteins
Caption: information obtained from the PDB files and HEX docking results is shown in Table **3**  Molecular docking total energy values for PYCR1 and its interactor proteins with hot spot analysisAPOA1GRIK2ARHGDIBDUSP9CGARBP4NR1H4SERPINE1
Genes (8): APOA1 CGA RBP4 DUSP9 ARHGDIB NR1H4 GRIK2 SERPINE1
